Paper: PMC9969624
Gene lists read by software from the paper's tables and supplementary files (Rummagene). Names were converted to human gene symbols, whatever the organism studied; row order is not kept.

Column: 13018_2022_3463_MOESM1_ESM.xlsx-Sheet1-Table_S1_Primer_sequences_used_for_qPCR
Caption: levels were analyzed by the 2−ΔΔCt method. Primer sequences are presented in Additional file **1**  Additional file 1. Table S1: Primer sequences used for qPCR
Genes (6): SERPINE1, EDNRB, NFE2L2, GAPDH, VCAM1, BCL6

Column: 13018_2022_3463_MOESM2_ESM.xlsx-Sheet1-Table_S2_Fold_change_of_all_421_DEGs
Caption: sequencing, the volcano plot showed the most significantly different genes between the two groups (log**2**)  Additional file 2. Table S2: Fold change of all 421 DEGs
Genes (351): ZNF358, TPM4, SOX4, MYO10, TACSTD2, FMO3, SH2B2, CHST7, CCDC85A, STARD4, PALM2AKAP2, PCSK9, KLF15, SLC16A6, INMT, CMTM4, PXDC1, RAG1, NGEF, PAFAH1B1, INSIG1, FZD7, PNP, SLC9A3, SP5, ACOT1, FADS2, WNT5A, HMGCS1, PFKFB3, FAM53C, DAPK1, CDKN1C, VCAM1, SAMD11, FBXO2, RGMB, HOXC6, KRTAP1-5, PIP5K1B, CLDN23, SCUBE3, MRGPRF, DBNDD1, SPRY1, TPM1, CYP4X1, TUBA1C, SLC5A3, AGTR1, GPX3, MDGA1, RANBP3L, ISYNA1, NREP, ALDH3A1, PCDHGA5, CHRM2, CYSLTR1, PRAG1, HSPA2, DMKN, DNAJC8, MARCHF4, SREBF1, RAB43, NTM, HMGN2, ODC1, NME1, UCHL3, TM7SF2, CNNM2, PCBP3, NR1D1, MALL, EXOSC6, KCNK15, NOG, TUBA1B, PHKA1, LBH, BDKRB1, DHRS3, MRPS6, SLC2A1, FARSB, RASD2, ABCA7, TMEM171, NTSR1, PCDHGB3, PCYT1B, HTR2B, EPHA2, KLHL36, PLXNC1, ZNF425, ABCA9, IGFBP1, LRRC8E, IL7R, ATRNL1, IRS2, DRAM1, MT1X, TMEM38A, GDF15, MMP1, CA2, ID1, DDX19A, COL5A3, NTN1, CDH18, APOD, EDN1, EDNRA, LRRC15, HSPA5, ST6GAL1, ANOS1, WNT2B, PLPP4, AMIGO3, SLCO4A1, CH25H, TSPAN2, IBSP, CGNL1, KCNN4, CXCL1, EIF4A1, EVI2B, SERPINB2, TMEM176A, COMP, TNFSF9, CLDN1, PAOX, SHC2, SCD, ENC1, SPTLC3, JUND, CHDH, FSTL3, GCNT4, GLUL, SOBP, MRPL34, LPCAT3, CXCL5, MARCKSL1, PPL, PLXDC2, PHKG1, PCDHGA6, CCDC69, JAM2, KRT19, ZNF239, ABCA1, SLC25A36, HIP1R, ABCB5, PRSS35, SLC6A15, NANOS1, PDGFD, TXNIP, OSR1, ACAT2, TSC22D4, ZNF664, TOMM40L, C11orf52, ZNF804A, SERPINE1, ABCA4, RERG, MVD, EDNRB, CDH6, KLF10, HERC5, H3C6, PCDHGC5, TCF7, CPB1, GPC4, LPIN1, MASP1, ESM1, PTCHD4, CXCL8, LRRN3, KDM7A, TMCC2, OXSM, IDI1, ZC3H11B, HAS2, PRNP, AKR1C3, SLC29A2, METTL1, NR0B1, ACSL3, MYLIP, CCR1, G0S2, AKR1B1, MYBL1, PEAR1, ZBED1, RIMS4, IL6, DHFR2, ASPHD2, TCTA, TRIB3, TUBA4A, NDST1, FOXO4, TMEM204, ADORA1, H3C10, NTNG2, PRRG4, AKR1C2, FGF12, TGM2, GREM2, FABP5, KLHL41, PTGS2, SLC47A2, RHOQ, DHCR7, CCKAR, GPM6B, SSTR1, THRSP, PCDHGB1, TBC1D3D, SLC6A9, KCNE4, PIM1, KIAA0513, BFSP1, RELN, OMG, STC1, CAMKK2, PKN3, COL27A1, RTN4RL1, BIVM-ERCC5, MYZAP, GJC2, ZNF367, SPDL1, MIEF1, ACSS2, TMT1A, CCR10, ARPIN-AP3S2, IER3, MYOC, PAICS, KITLG, FABP3, ITGB3, NYAP1, SV2A, CPA4, OTUD1, GNA14, PAQR4, LRRC8C, CA11, TUBB4B, ZBTB38, PCDHGB4, SLC38A5, ELN, CAMKK1, RAB5C, ANGPTL4, MPP7, FGF18, CXCL6, SLCO4C1, TFPI2, ANKRD1, SHMT1, POSTN, MTSS1, LGI2, ADH1B, PPM1L, TMTC2, NCOA3, NFE2L2, MSMO1, FASN, H2AC25, CDO1, BCL6, IGF2, APCDD1L, ITGA10, NXPH3, PLEKHA2, ARG2, MMP3, SLC17A9, RAD54L2, CHD9NB, RFC3, TUBB2A, AKR1C1, EPGN, AGFG2, CD14, GYG2, JUP, DMAC2L, HSPB7, ERMP1, GALNT15, CMKLR1, NAGPA, DCBLD2, QPRT, TNFAIP3, IRX6, LSS, IFNE, POLR1G, PRPS1, ADAMTS15, ADAMTS1, PCDH10, SLC4A11, CAB39, FAM167B, LIF, FADS1, RAB42

Column: 13018_2022_3463_MOESM2_ESM.xlsx-Sheet1-Unnamed_1
Caption: sequencing, the volcano plot showed the most significantly different genes between the two groups (log**2**)  Additional file 2. Table S2: Fold change of all 421 DEGs
Genes (350): CDH6, SOBP, PRRG4, RAD54L2, SREBF1, COL5A3, PIM1, ABCB5, PCDHGB3, CXCL8, ADAMTS15, H2AC25, ABCA7, TUBA1B, PCDHGB1, KLF10, EPHA2, IER3, MRPL34, OSR1, PIP5K1B, GJC2, SLC4A11, MYLIP, AKR1C2, ITGA10, SP5, FARSB, SLCO4A1, SLC2A1, HSPA2, TMEM38A, FZD7, TUBB4B, AGTR1, FBXO2, EIF4A1, PTCHD4, ITGB3, SLCO4C1, EVI2B, LRRC8E, QPRT, DRAM1, ERMP1, EPGN, GLUL, IGF2, EDN1, NME1, DHFR2, ZNF358, SLC25A36, POSTN, CMTM4, SSTR1, TSC22D4, CHRM2, HMGCS1, VCAM1, MTSS1, RIMS4, NDST1, FSTL3, CHDH, TMEM171, CA2, LRRC15, NGEF, TPM4, LPIN1, ADORA1, CAB39, SAMD11, ZBED1, FASN, MRPS6, SCD, ARG2, FADS1, PHKA1, PEAR1, CCDC85A, ZNF367, PLEKHA2, NTN1, PLXDC2, BDKRB1, MVD, GPX3, WNT5A, SLC38A5, CLDN1, AKR1C3, CNNM2, FOXO4, BCL6, TXNIP, MMP1, IRX6, H3C6, MMP3, HIP1R, IRS2, CA11, SERPINB2, CD14, ANOS1, TCTA, ZNF425, RERG, CAMKK2, NR0B1, RAG1, HOXC6, DMAC2L, CAMKK1, METTL1, TSPAN2, FMO3, TNFSF9, MRGPRF, GPC4, RELN, UCHL3, PDGFD, KLHL41, PLXNC1, TMCC2, IBSP, RAB5C, KCNE4, RAB42, SLC5A3, SLC16A6, SOX4, KIAA0513, PTGS2, OMG, ASPHD2, ARPIN-AP3S2, NOG, PAICS, CXCL1, ISYNA1, PNP, MYZAP, PCDHGA5, MPP7, ACSL3, EXOSC6, GALNT15, LGI2, MARCKSL1, CPB1, TMTC2, CXCL5, PRSS35, GCNT4, ANGPTL4, MALL, ANKRD1, PCSK9, EDNRB, CCR10, ALDH3A1, G0S2, NANOS1, CPA4, DDX19A, PAFAH1B1, TMT1A, TCF7, ATRNL1, STC1, KLHL36, SHMT1, COL27A1, STARD4, AGFG2, OTUD1, CYSLTR1, CHST7, PCDHGC5, JUND, GPM6B, CH25H, ODC1, PPM1L, C11orf52, MYO10, NTM, PHKG1, SV2A, ABCA4, TRIB3, THRSP, MASP1, CYP4X1, RGMB, RFC3, SERPINE1, DHRS3, NREP, NAGPA, TUBA1C, TBC1D3D, SLC29A2, CXCL6, ACOT1, ACAT2, CGNL1, HSPA5, RHOQ, APCDD1L, PRPS1, H3C10, AMIGO3, FABP3, POLR1G, LSS, CDH18, CDKN1C, TACSTD2, KCNK15, TNFAIP3, PAQR4, DAPK1, SPTLC3, OXSM, SPDL1, CCDC69, IDI1, CCR1, TOMM40L, APOD, PRAG1, RAB43, PCDHGA6, GYG2, DHCR7, PPL, IL6, NXPH3, MDGA1, ELN, FGF18, FABP5, KDM7A, NYAP1, KRTAP1-5, LRRC8C, SLC9A3, IL7R, INMT, KRT19, DNAJC8, GDF15, PCDH10, PRNP, GREM2, ESM1, TUBB2A, SPRY1, MT1X, IFNE, MYOC, FAM167B, DMKN, TMEM204, AKR1C1, TM7SF2, ENC1, WNT2B, SLC47A2, JAM2, PCYT1B, COMP, BFSP1, KITLG, PKN3, DBNDD1, NTNG2, NR1D1, LRRN3, FAM53C, ST6GAL1, HSPB7, PCBP3, TPM1, ADAMTS1, MYBL1, HMGN2, HAS2, DCBLD2, SH2B2, ADH1B, TMEM176A, LBH, PAOX, HERC5, BIVM-ERCC5, NCOA3, KLF15, SHC2, IGFBP1, NTSR1, CCKAR, SLC6A9, LPCAT3, PLPP4, NFE2L2, ABCA1, SCUBE3, SLC6A15, ZC3H11B, RANBP3L, KCNN4, CLDN23, PCDHGB4, MIEF1, RASD2, MSMO1, GNA14, ABCA9, JUP, CMKLR1, SLC17A9, HTR2B, TGM2, EDNRA, MARCHF4, LIF, ZNF239, PALM2AKAP2, TFPI2, PXDC1, ACSS2, AKR1B1, PFKFB3, CDO1, FGF12, ZNF804A, FADS2, TUBA4A, RTN4RL1, INSIG1, ZNF664, ID1, ZBTB38
